Gene lists read by software from the paper's tables and supplementary files (Rummagene). Names were converted to human gene symbols, whatever the organism studied; row order is not kept.

Genes (12): GPR62, ELOVL2, FHL2, SLC12A5, KLF14, SFMBT1, OTUD7A, ZYG11A, CBX4, CCDC102B, NWD1, LRRC23
Column: sj-xlsx-1-exn-10.1177_2633105520942221.xlsx-Supplementary_Table_1-Unnamed_5
Caption: sj-xlsx-1-exn-10.1177_2633105520942221 – Supplemental material for DNA Methylation Clocks and Their Predictive Capacity for Aging Phenotypes and Healthspan  Click here for additional data file

Genes (311): NTSR2, PDLIM5, DNAJB13, NAE1, ESYT3, UBE2V1, VGF, MAP3K5, RASSF4, GLO1, B3GALT6, TNFRSF13C, HSD17B14, HTRA2, SLC14A1, OSBPL10, FAM50B, TUBB2B, AFF1, GAP43, RASSF5, SLC22A13, TMEM234, PDE4C, MPI, NLRP8, PRKG2, CD274, GALC, ERG, CSNK1D, NAXE, CATSPERG, CASKIN2, MGAT5, NDUFA3, C6orf15, TJP1, PDGFB, AKT3, PATE1, RSPRY1, ZHX1, RAPGEF1, RFC3, BBS5, OR5V1, PTPRK, PLK2, CLEC3B, P2RX6, DKK3, LTBP3, MYBPC3, GPR68, TBATA, NPR3, ZNF438, PAWR, GJD4, PRKG1, LARP6, CD79A, DOCK9, AIG1, FMC1, CCL27, SPATA18, LTK, C8G, REEP1, BASP1, GRIN2C, TLCD4, CIB2, KLF14, FEM1C, SMIM19, FES, NHLRC1, CHST3, JPH3, ARHGEF25, GPR25, DOLPP1, CCL7, NT5DC3, PPP1R12C, GLB1, THUMPD3, CYFIP1, TIMM17A, NDUFS5, NRDE2, HOXB8, CCR10, BIRC2, POMC, A1BG, TMEM121B, GPR15LG, DST, SLC36A2, MRPS21, FAM241B, ACCS, ACAP2, MYOZ1, CEMIP, DNAAF1, DAW1, ZNF70, NCAN, MUC17, ARSG, YPEL1, HMG20B, SCD5, ACY1, NR2F2, TMEM263, TOM1L1, CEP41, LAG3, ARL10, KPNA1, CFAP20, MAPKAP1, C9orf85, QNG1, RXRA, CDCA2, TCF15, GOLM2, SEC61G, NCAPD3, DGKI, CENPF, HOXB4, TRIP10, CCDC78, KLF2, LGALS1, SSRP1, STRA6, STX10, ANXA9, TIPARP, FZD9, FAM3C, FBXO28, SEC31A, BNC1, GLI2, ST3GAL4, ZNF551, PPP1R14A, SLC66A2, ASTE1, ALKBH3, ZNF219, PRPF8, ELAC2, SNRPB2, USP10, ALOX12, PPP1R16B, TEX264, ZBTB16, ZMYND8, LYPD5, CHAF1B, DDAH2, ZBTB5, UNC79, CA3, SCGN, ITGA2B, SFMBT1, CEBPD, BCO1, LHCGR, CELF6, VPS18, SMARCAD1, RIPPLY3, PDCD6IP, NDUFA13, SLC28A2, PAPOLG, BAZ2A, IL36RN, ABHD14A, MIB1, MCAM, MN1, UROS, ZNF597, CLCN2, MBNL1, TBC1D23, PRKAA2, SPG11, CBX7, KHDRBS2, BIK, TANGO2, E2F2, RPL31, IPO8, PGLYRP2, CYP2E1, DDR1, P3H1, GNAS, DPP8, SGCE, PUM3, CCDC198, LZTFL1, PDK4, LAMA3, COLEC10, TNFSF13B, DCHS1, TNP1, EPHX2, IL6ST, KRT33B, PPP1R17, ADHFE1, FGF18, NEU2, SDC2, EDARADD, HRC, ABCA3, XIRP1, LOXL2, FXN, NAT10, TBX5, GABRA4, FOXE3, ACOX1, ELP6, RHBDD1, CCNF, EIF3M, PTGER2, CXADR, NHERF2, SCAP, CLOCK, COL8A2, GRIA2, PITPNM3, CAPZB, DEFB127, ATPAF1, DEPDC1, SLCO3A1, TXNDC15, SOAT1, KLK13, KCNC4, GALR1, ACOT11, NDST3, ZNF177, DNASE2, CSPG5, CHI3L2, MLLT6, WFS1, MRPL38, CCDC185, RBPMS, ABTB1, CD164, HR, RPS6KL1, MGP, ENPP2, CRADD, LGI3, ALDH3B1, SELP, SNX9, DIRAS3, EVA1C, PIPOX, CXCL16, KDM3A, PLK1, CDH1, ARHGEF18, ZNF287, NOX4, KRT20, SFRP1, CRAMP1, TFAP2E, HCRTR1, KCTD18, PRDM12, KCNC2, GRWD1, SYNE1, UCKL1, SNX8
Column: sj-xlsx-1-exn-10.1177_2633105520942221.xlsx-Supplementary_Table_1-Unnamed_6
Caption: sj-xlsx-1-exn-10.1177_2633105520942221 – Supplemental material for DNA Methylation Clocks and Their Predictive Capacity for Aging Phenotypes and Healthspan  Click here for additional data file

Genes (86): LZTR1, HOXC4, ZNF385C, APOL1, RIN1, ARHGEF33, FHL2, EDARADD, GPR62, POU4F2, F5, DNTT, DNER, CXXC5, STXBP5, THAP7, TPMT, ELOVL2, ABHD14B, DNAJC7, CAPRIN2, ZFAND1, SLC6A4, CCDC102B, P2RX6, TRIM59, PARP6, RNF32, TMEM151A, MSI2, PCBP4, ALDOA, GCNT2, HPSE, TRIM45, NRIP3, TMX3, ACY1, NHLRC1, PPP4C, ANKRD34C, SDHB, KLF14, RPS6KA1, PKM, BRD4, ACSS3, BLMH, SCGN, UBE2D2, RPL29, SMPDL3B, ATP13A2, NKIRAS2, SFMBT1, ARHGAP22, ABHD14A, OTUD7A, PENK, ARID5A, IPO8, LBH, AMPD3, IGSF9B, MMP9, SST, SELP, SMC4, ADM, HOXC5, CD248, SLC12A5, SCUBE2, TTF2, TEAD1, SLC7A4, MKLN1, APOL2, EPHX3, AMER3, SBF2, RPA2, GREM1, PCDHB1, CHMP4C, SIX1
Column: sj-xlsx-1-exn-10.1177_2633105520942221.xlsx-Supplementary_Table_1-Unnamed_7
Caption: sj-xlsx-1-exn-10.1177_2633105520942221 – Supplemental material for DNA Methylation Clocks and Their Predictive Capacity for Aging Phenotypes and Healthspan  Click here for additional data file

Genes (374): BMP4, OCA2, PCDHGB4, COMMD3, LGALS1, GPR62, PITPNM1, IQCE, WDR70, SCAP, ADGRD1, PENK, SPC24, INSM2, ARHGAP29, PTGER4, IL18BP, DMTN, OTUD7A, TMPRSS3, PBX4, TMEM72, RUNX2, SH2B3, PCDHGA5, ESD, PCDHGA9, LTBP4, WLS, LHFPL4, MRGPRG, PRKAG2, SLC25A22, SFMBT1, SPTB, LRRC23, CBARP, ZNF274, PCDHGA1, RPS2, TBX1, ABCC4, ZNF518B, ZSCAN26, SLC10A2, PODXL2, EEFSEC, FUZ, FLNB, HEXD, HLA-DPB1, EPHX2, ZFPM2, ZNF154, IGSF6, PCDHGA6, VTI1A, RABL6, DCXR, MEST, PTK6, SOX12, MAST1, SEMA6B, CMTM7, TRIOBP, PRRT1, GRIK1, ATXN7L1, PRICKLE2, HS2ST1, GHSR, KLF14, ZP2, SLC9A5, IGDCC4, KRT4, PCDHGC4, PCDHGB1, GPR132, SELENOM, GPR25, TFR2, ADIRF, PPFIA1, CLVS2, TRHDE, LIAT1, PTPRS, IGF1R, COX14, PRR16, CNP, ACSS3, RB1, SP140, FGF17, ZMYND15, NKIRAS2, PCED1B, COMTD1, PCDHGB2, BBC3, CXCL16, PIK3R2, IPO8, PCDHGA12, AMER3, QRFPR, TMEM204, ZKSCAN7, ITPA, ANKRD34C, GALR2, LYPD6B, SNAPC2, PTPRN2, PCDHGB3, DNER, MAST3, LRRC52, FBXL16, PDCD1LG2, FIGN, ARID3A, CBFA2T3, SIM2, TEKTL1, SSH1, WHRN, PCDHGA3, ASL, AP3B2, ELOVL2, PLEKHA6, PYY, ERMN, PCDHGA10, CTIF, PML, PLEKHA5, PCDHGA7, L3MBTL4, TCF7L2, CADPS2, NWD1, LCMT2, ANTXR1, TPM3, RORC, SRL, WDR25, BMI1, DHCR24, ADGRB1, TCEA3, NT5DC1, DOK4, CLPP, PCDHGB5, PTP4A1, TRIM2, EGLN1, TRPV4, RPA2, TBCD, HOXC4, GNAS, DNAH9, EHD2, TRIM39, MAD1L1, HIC1, EP400, SLX9, KIF5B, ATP13A2, EIF4EBP2, HSD3B7, RBM19, IRAK2, JCAD, KCNQ1, UBQLN3, CALB1, PLAGL1, PCDHGA2, MCTP1, GRIA2, FHL2, CNTN1, PRKN, TNFRSF10D, CSNK1D, GNG12, STEAP2, TRIM15, ATF3, MAP4, OTX1, EFNA1, VENTX, PPT2, AHRR, ABCC1, PLD2, CTSF, ANKRD55, GK5, CHST11, MAZ, ZNF296, CD248, PPP1CC, EDARADD, RNF180, ZNF382, CCR10, PIEZO1, TAB2, ZIC4, CNTNAP1, TRMU, ZFHX3, LRAT, SERP2, NEK4, PRDM16, LYL1, KIF12, DHX36, C5orf58, ICAM5, KCNJ8, VAC14, DIRAS3, ELMO1, KLHL25, TNXB, C2CD5, ZYG11A, CCR7, SCGN, SAMD10, IFT140, NAGS, THOC6, BAIAP2L1, ZDBF2, RASGRF1, TMEM243, EIF1, HCFC1R1, SLMAP, NDUFC2, ZNF268, SYNGR3, NCOR2, SMAD2, SLFN13, APOL1, LPCAT1, RBFOX3, ACIN1, AGL, TTC22, RAB32, JAKMIP3, LIMS1, CASZ1, PLAAT4, EXD3, DCPS, PRRC1, WRAP73, HOXC5, BORCS5, TMEM120B, NEFM, MAPDA, PCDHGB7, SIGIRR, TOX2, PCDHGB6, NRG2, IGSF9B, BABAM2, CCDC102B, DOCK9, CIB2, GATA5, CAPZB, OSGIN1, CALHM2, RALA, SCG3, FOXK1, LDHD, KIF21A, VGF, ATF1, ZNF875, DHX40, SLC12A5, CAPN2, ABLIM1, HLF, EIF3B, PPM1E, PCDHGA11, PRKCA, PCDHGA8, RUNX1, SMOX, BTG3, LOXL4, SYNPO, PSEN1, ZNF529, SLC14A1, TIPE1, GRM2, SLC16A3, HOXA4, WIPF1, PCDHGC3, SEZ6, WARS1, ENO2, PTCH1, SUGCT, SYT9, OR51E2, NUP210L, XPO7, STK40, SST, RNF145, OLFM3, ARAP1, TCN2, PARD3B, LHCGR, TRNAU1AP, LPAR6, ARAP3, GABBR1, MEDAG, PLCG1, GNG11, NDRG2, TSPAN9, CHPT1, METTL9, PSTPIP2, TP73, CDKN1C, COL5A3, TRPM1, DNM3, GAK, YJEFN3, CCDC88C, XKR6, ABRAXAS1, SP8, AUTS2, MAP3K8, PARP15, GFI1, RPL31, IL12A, PCDHGA4, HSPB1
Column: sj-xlsx-1-exn-10.1177_2633105520942221.xlsx-Supplementary_Table_1-Unnamed_11
Caption: sj-xlsx-1-exn-10.1177_2633105520942221 – Supplemental material for DNA Methylation Clocks and Their Predictive Capacity for Aging Phenotypes and Healthspan  Click here for additional data file

Genes (175): SIM2, HMX2, DRD5, PRLHR, GRIN3A, SLC1A2, VAX1, RYR3, GATA4, PTGDR, ALKAL1, BHLHE22, PCDH8, ADCY8, CACNA1E, GRIK1, MKX, DCC, TBX3, SIX2, TAFA4, NELL1, KY, SLC6A3, HHIP, SCNN1G, CHST8, CBLN4, ASCL1, PAX1, NOL4, NEUROD2, TRIM9, NPY1R, PTF1A, SORCS1, PKNOX2, VSX1, KCND3, THBD, PAX2, RSPO2, NKX3-2, CASZ1, SOX17, LHX8, PITX3, SLC32A1, ADAMTS18, GABRA4, INSM2, SHOX2, LTK, BRINP2, GDF6, ROBO3, INA, GRM7, HS6ST3, ONECUT2, LRATD1, DPY19L2, CDX2, CRYBA2, PLPPR1, HLX, CTNND2, PHOX2A, GJD2, BARX2, SIX1, LAYN, PTPRT, SLIT2, KCNK13, POU4F1, TPPP3, MT1M, FGF5, SRD5A2, OTP, UNC5C, DMRT1, KL, FGF3, CYP26B1, NPNT, SPOCK3, PPM1E, DOK6, GBX2, FBLN7, UCP1, HOXC12, ASCL2, MSC, HOXD12, NEUROD1, SLC6A1, FLRT2, PGR, FOXD3, SGPP2, HOXD13, COL9A2, LHX2, ASTN2, GDNF, TBX5, WNT2, ZIC1, STMN2, DGKI, ABCC8, ISL1, PDGFRA, SOX14, FIGLA, CNRIP1, MAPK4, PARM1, SLC10A4, DCHS2, BHLHE23, HOXD1, OLIG2, OSR1, KCNK12, MT1A, IRX5, SLC6A5, CLSTN2, GSC2, SLITRK3, DLX3, LGR5, GSX1, COL25A1, HOXB8, HOXD9, RAX, NEUROG1, SLITRK1, HOXD8, DSC3, CHODL, CACNA1D, GHSR, SLC9A3, PDX1, HOXB13, SIX6, NKX6-1, ATOH1, DMRT3, KCNV1, FAM163A, DCLK2, POU4F3, CRTAC1, HTR1A, SFRP1, GHR, SSTR2, NRG1, LRFN5, PAX6, IRX4, STK32B, MYOD1, SLC9A2, CSMD1, TTYH1, NEUROG3, ALX3
Column: sj-xlsx-1-exn-10.1177_2633105520942221.xlsx-Supplementary_Table_1-Unnamed_13
Caption: sj-xlsx-1-exn-10.1177_2633105520942221 – Supplemental material for DNA Methylation Clocks and Their Predictive Capacity for Aging Phenotypes and Healthspan  Click here for additional data file

Genes (148): NEFH, NHSL1, SVEP1, NEFM, SYN3, GNA12, EIPR1, EFCAB13, SYTL1, VAV2, HIC1, ZNF875, MTNR1B, TEAD1, CPLX1, GSC, MAN2B1, ZIC1, ERICH1, ISL2, ZNF274, DHRS3, DPYSL4, TAFA5, EID3, FAM163A, TRAF3IP2, OSR2, FOXD2, SMPD3, TSPYL5, SCG3, KCNJ9, TMPRSS6, ZIC4, CXCL12, NKAPL, PHC2, FAT4, ADAMTS10, BID, ZPBP2, LRRFIP1, CTDSPL, NLRP6, RPTOR, DEUP1, ST8SIA3, CYP2A13, KCNA7, ZNF106, PLEKHG5, RBPMS, PRKG1, TRIM15, CYTH1, CELSR3, IGF2, PPP1R13L, NBEAL2, EEFSEC, SLC8A2, ADRA1D, GFI1, CDC42, POU4F1, HDAC4, NTM, SYNE2, DOCK9, FBLL1, TBCD, ADCY5, SCRT1, INS-IGF2, LRFN1, GDF7, TMEM240, CLDN9, ZMIZ1, BARHL2, TECR, EHBP1L1, TNFRSF25, GATA4, MFSD2B, KCNH4, GRM2, KCNB1, TMEM179, ESYT2, THBD, UTF1, ARMH1, FBXO39, SPRN, CATSPERT, NEURL3, DLK1, NMNAT2, NKAIN1, SLC7A14, CRYM, USP44, CYP24A1, ESPN, GGT7, KIF26A, RCL1, CLDN11, CDKN2B, SYCE1, PROSER2, SIM1, SPAG6, NCOR2, TRIM71, ZIM2, TXNRD1, FOXK1, SRCIN1, BICD2, TRIP10, HLX, TRIO, ZSCAN1, SPATC1L, SBNO2, DRC1, SLC6A11, GIT2, PEG3, RERE, DENND1C, HS3ST3A1, MAEA, WRAP73, KCNC1, GBX2, RNF39, SALL3, CBX5, CAPZB, FGF19, CKMT2, ZNF135, SLC29A1, HMX2
Column: sj-xlsx-1-exn-10.1177_2633105520942221.xlsx-Supplementary_Table_1-Unnamed_14
Caption: sj-xlsx-1-exn-10.1177_2633105520942221 – Supplemental material for DNA Methylation Clocks and Their Predictive Capacity for Aging Phenotypes and Healthspan  Click here for additional data file

Genes (480): SLC34A2, CADPS, GALNT14, RWDD2B, ZNF649, TLR6, HSD3B2, CHDH, MIB1, STC1, PDE4C, SSRP1, ADISSP, SEL1L, SSC4D, PMP2, CATSPERE, SP1, JAKMIP1, INSM2, FOXK2, EZH1, CST6, INIP, SLC22A17, ELMO3, UBE2B, IL37, PDCD1LG2, ANPEP, RNASE1, BANF2, HAGH, SLC6A13, USE1, FYCO1, JAML, ACTL8, ARL14EP, CFAP70, APOC2, CLPSL2, CENPH, RND2, B3GNT6, PSMA1, BAMBI, TGM4, OXSM, CREB3L3, EHD3, CELF6, KCNC2, SFMBT1, SLC39A11, FBXO6, ODC1, KCNAB3, SDCBP2, EDEM1, CS, ZNF385D, PPP2R3A, SENP5, MAGEL2, ZNF511, NRXN3, EME1, CHCHD5, HM13, TBC1D10C, ART4, ADIRF, PIPOX, KDM1A, ALDH1A3, CABP1, RIF1, ZNF207, S100A1, PDLIM5, SCAP, VPS18, SCARA3, PTGER3, DEGS1, RASSF1, PNPLA5, WNT4, CIB2, FUT8, ADA2, FGF19, SEMA6B, NOS1, NDUFA7, BTN2A2, LMOD1, STX2, ISG15, MANF, RGS20, CSNK1E, CRB3, DGKZ, ST3GAL1, MKRN3, RBFOX1, GREM1, NHLRC1, NPDC1, COL7A1, CDK17, USP10, SNF8, RBBP9, CADM3, MCF2L, HOXC10, CMTM4, TALDO1, NHERF2, S100A6, AMPD3, CCRL2, WNT8B, MSRB2, CACFD1, REV3L, PRKN, CDKN1A, TSPEAR, VGF, COX6A2, DHODH, GDF2, KCNMB3, SPINK4, CAMKK1, IFI27, DLX5, ERGIC3, SLC25A34, TNS4, AIM2, SLC7A11, PIWIL1, CNKSR1, GLO1, LRRC34, PAH, E2F4, RSPO2, TYK2, CIMIP1, ZNF200, EPHB1, ANK2, CYC1, PLCB2, CHAF1B, CARHSP1, PHACTR3, UBE4A, HEMK1, MAP2K3, WNT5B, DELE1, CHFR, CRTAP, NEFM, ZPR1, IPO8, BPIFB6, CACYBP, CLEC4C, RHOJ, NPL, TRPV4, RNF121, KLK10, C8A, ICOS, ESRP1, CRABP2, CLCN6, CSNK1G3, S100A10, F5, PMCH, ITIH1, ATP13A4, GJD2, TXNDC15, SF3B2, RHBDD1, RHOH, CDKN3, UCN2, SYT2, FIBCD1, CEMIP, SLC27A3, CDC16, KIF9, COPS7B, FBXW12, LLPH, GJD4, PCDHB14, C11orf52, NCKAP1L, CAT, SELP, ST8SIA2, HBS1L, BRF1, TLR9, TTI1, TET1, NAT1, CDSN, FNDC3B, MAPK8IP2, CYP2J2, AKR1B10, HDAC4, CYP4F2, ALAS1, C14orf93, ADAMTSL5, CAMK2A, P2RY6, AMDHD2, H2BC11, KLHL24, NUP188, MRPL43, POP7, NGFR, CALCA, IFRD1, PPP2R1B, CDK2, ALOX5, FAM162A, MMP17, MBNL1, GPR161, RELN, GGT7, ACVR2A, ITGA5, KLF14, CACNG5, INF2, RBM4, TRAF1, SCUBE1, PTPN7, ZFP64, ASPA, PTER, KLK13, POLG2, TRIM40, NR1H4, MRPL22, GNE, ZFPM1, PCMTD2, RXYLT1, SIDT1, CTSF, KMT2A, TBC1D23, TBX5, GAS1, PCDHGC4, FBXO27, RUNX2, MYO1C, PTAFR, RCOR1, SMO, GPC2, DOCK9, AKR7A3, EDARADD, UCP1, SLC39A3, CBX7, TCF19, MSC, C1orf87, PTGR3, CDH9, CNTFR, METTL25B, RXFP3, SLC10A2, RTBDN, GFOD1, TXNDC17, BRINP3, SLC19A3, IVL, FAM222A, PNMT, GPR157, CIDEA, TCP11, MC2R, SLC30A8, GRK4, SCNN1D, HSPA2, GJC1, KRTCAP3, WFDC12, MON1A, GSDMC, C19orf33, GCC1, WT1, PPIL6, PHF12, KLHL40, MCEMP1, NAGS, THSD4, TMEM98, TMCO6, HTR1D, PES1, DPEP2, RFC2, NMNAT2, LYL1, HYPK, DSEL, CALD1, FAM107A, SOSTDC1, TMOD3, KIF11, SLC44A1, C11orf24, RIPPLY3, UNC5D, CACNG4, TRIM62, ABHD4, RASSF4, TLR10, CHRNA10, INSR, TRPC4, PLEKHG5, TMEM128, NAGA, SYT3, RPL31, USP20, ACP5, HSD3B7, BACE1, PCDHB10, PRR7, CRABP1, SULT1C2, GTSF1L, KIAA0513, FPR1, ALKBH7, ASPH, NFIX, PSEN1, P2RX6, TAS2R9, GTSE1, EIF4E, KLK8, CEP41, NOL4L, CYTL1, RASL10A, NEUROD6, TSC22D4, PLCE1, BNIP3, TEKT3, NSG1, RBPJL, PGAM5, MYL2, MRPL47, CD5, TDRD7, SUPV3L1, EMX1, GPR12, NOXRED1, HTRA2, CXADR, ZFP37, NDUFS3, KANK2, AKNA, ARHGAP33, TDP2, NUP42, SPAG6, MMP3, PSMC6, COA8, KPNA4, UBE2T, CASP3, LHB, DAND5, BCO1, KLF2, FAM3C, ATG10, UBE2F, TRIM4, PGBD5, ZNF154, ST6GALNAC4, RASD2, CILP2, GLP2R, PPP2R5B, SMPD3, SLC38A1, MAP3K10, MYF6, ZNF562, TRIM35, SNX4, MARK4, PRPF40B, STEAP2, HAS3, DHCR24, TMEM121B, OXCT1, PVR, ASH1L, KRT25, BSN, GLDC, RPL23, PFN4, SCGN, HSP90B1, FLRT3, CRTAM, PEG10, RIOK1, ACTG2, CPA4, MGMT, ALOX5AP, POLR3K, TP53AIP1, LMBR1, CD274, LDHD, PXMP4, CALB1, LXN, RHOD, MTRES1, MATN3, P3H4, EPS8L3, TSPAN32, AMDHD1
Column: sj-xlsx-1-exn-10.1177_2633105520942221.xlsx-Supplementary_Table_1-Unnamed_15
Caption: sj-xlsx-1-exn-10.1177_2633105520942221 – Supplemental material for DNA Methylation Clocks and Their Predictive Capacity for Aging Phenotypes and Healthspan  Click here for additional data file

Genes (90): NEFM, TPST1, COL6A1, RPL37A, ZBTB7B, BCOR, NFE2L3, SV2C, HAPLN4, ANKS1B, MPIG6B, SRRM3, OTUD7A, PCDHB6, DNTT, CMIP, TCF3, ZFYVE28, SLC39A5, SRSF2, IQCE, NALF2, PACRG, HLA-B, TRIM8, FAM193B, AKT3, TPI1, DIPK1A, PNRC1, PRMT2, MTURN, CDC42, IRF8, DHRS3, RETREG1, BAG6, TLL2, ANKRD11, LCN8, ANGPTL6, ELOVL2, FREM1, CCND3, NRM, PRKCZ, DGKI, SHC2, TRIM6-TRIM34, HIVEP3, CRIM1, TNNT3, CCDC102B, MKLN1, SLITRK2, NPTX2, TMPRSS3, YPEL3, ZBTB7C, PCDHB12, ARAF, NCAPG, IFT22, PRDM7, PDCD1LG2, TSNARE1, PCDHGA4, CEP170B, IQSEC3, RALGDS, SLAMF1, MCF2L, PARD6G, PAX2, SYTL2, PCDHGA1, HSPA5, PTPRN2, FEZ1, ARHGAP23, DPF1, SIRAL2, CLDN25, LIPF, CEACAM16, KPTN, RORC, CALN1, SERINC5, PCDHB16
Column: sj-xlsx-1-exn-10.1177_2633105520942221.xlsx-Supplementary_Table_1-Unnamed_16
Caption: sj-xlsx-1-exn-10.1177_2633105520942221 – Supplemental material for DNA Methylation Clocks and Their Predictive Capacity for Aging Phenotypes and Healthspan  Click here for additional data file

Paper: PMC7376380
